Paper: PMC6166124
Gene lists read by software from the paper's tables and supplementary files (Rummagene). Names were converted to human gene symbols, whatever the organism studied; row order is not kept.

Column: EMBJ-37-e94813-s004.xlsx-Table_EV2-gene
Caption: cardiovascular disease within the GTEx cohort itself (23 vs. 17%, respectively, P = 0.003, **Table EV2**)  Table EV2  Click here for additional data file
Genes (106): ADAMTS10, AEBP1, ANKDD1A, ANP32E, ARHGAP23, ARL6IP4, AZIN1, BLCAP, BMS1, BSCL2, CDK13, CHFR, CIZ1, COG3, COL4A1, COPA, CTDNEP1, CYFIP2, DARS1, DPH2, EEF1AKMT2, EFEMP2, EFR3A, EP400, ESRRA, FLNA, FLNB, GIPC1, GRHPR, GRIA2, HDGFL2, HIF3A, HLA-A, HLA-DRB5, HLA-G, IFI30, IFNAR2, IGFBP7, KCNMA1, KLHL30, LEMD2, LOXL2, MAGI1, MARVELD1, MCRIP1, MFF, MRPL9, MTCH2, NAGLU, NARF, NCSTN, NEIL1, NES, NOTCH3, NOVA1, NUDT7, NUP214, OGG1, PCCA, PDCD7, PDPR, PI4KA, PNMT, PODXL, PRORP, PSMD9, PYCR1, RERE, RHBDD2, RICTOR, RP9, SH3BP2, SH3BP4, SHLD2, SIRPA, SLC35E1, SLC38A6, SON, SPEG, SRP9, TAOK2, TBP, TBXA2R, TMEM230, TMEM63B, TNRC18, TOR1B, TP53I13, TRIM41, TRIM54, TRIM65, TUBA3D, TUBGCP2, TUBGCP6, TVP23C, UBAC1, UBB, VEZF1, VPS45, WFS1, ZNF343, ZNF358, ZNF362, ZNF394, ZNF414, ZP3

Column: EMBJ-37-e94813-s003.xlsx-Table_EV1-gene
Caption: located in coding sequences to identify the main editing targets in the cardiovascular system (**Table EV1**)  Table EV1  Click here for additional data file
Genes (151): ADAM15, ADAMTS10, AEBP1, ALPK3, ANKDD1A, ANP32E, ARAP1, ARHGAP23, ARL6IP4, AZIN1, BLCAP, BMS1, BSCL2, CACNA1H, CDK13, CEP164, CHFR, CIZ1, COG3, COL4A1, COPA, CSPG4, CTDNEP1, CYFIP2, DARS1, DAZAP1, DIDO1, DNAJC15, DPH2, EEF1AKMT2, EFEMP2, EFR3A, EP400, ESRRA, FLNA, FLNB, FMR1, FRMD4A, GAS6, GCC2, GIPC1, GRHPR, GRIA2, HDGFL2, HES4, HIF3A, HLA-A, HLA-DRB5, HLA-G, HSPG2, IFI30, IFNAR2, IFT172, IGFBP7, KCNMA1, KLHL30, KMT2E, LEMD2, LGALS3, LOXL2, LRRC41, MAGI1, MARVELD1, MCRIP1, MFF, MRPL9, MTCH2, NACA, NAGLU, NARF, NCSTN, NEIL1, NES, NOMO3, NOTCH2, NOTCH3, NOVA1, NR2F6, NUDT7, NUMBL, NUP214, NUP88, OBSL1, OGFOD1, OGG1, PCCA, PDCD7, PDE4DIP, PDPR, PER1, PI4KA, PNMT, PODXL, PRORP, PRRT2, PSMD9, PYCR1, RERE, RHBDD2, RICTOR, RP9, RSBN1L, SAFB2, SETD1A, SF3A2, SH3BP2, SH3BP4, SHLD2, SIRPA, SKI, SLC35E1, SLC38A6, SLC9D1, SON, SPATA20, SPEG, SRP9, STK36, TAOK2, TAPBP, TBP, TBXA2R, TMEM230, TMEM63B, TNRC18, TNS3, TOR1B, TP53I13, TRIM41, TRIM54, TRIM65, TSC2, TUBA3D, TUBGCP2, TUBGCP6, TVP23C, UBAC1, UBB, VARS1, VEZF1, VPS45, WFS1, XAB2, ZNF343, ZNF358, ZNF362, ZNF394, ZNF414, ZNF721, ZNF784, ZP3
